Paper: PMC10904397
Source: Rummagene, which extracts columns of genes from supplementary tables. Genes are given as human symbols even where the study used another organism, and not in the table's order.

Column: 41467_2024_45975_MOESM4_ESM.xlsx-Supplementary_Data_3-gene; 41467_2024_45975_MOESM6_ESM.xlsx-Figure_2b-Unnamed_0; 41467_2024_45975_MOESM6_ESM.xlsx-Figure_2b-Unnamed_7; 41467_2024_45975_MOESM6_ESM.xlsx-Figure_2b-Unnamed_13; 41467_2024_45975_MOESM6_ESM.xlsx-Figure_2c-Unnamed_0; and 4 more
Genes (84): WAS, SBDS, PHOX2B, SDHD, TRIP13, PTCH1, HAVCR2, NSD1, PTEN, ALK, CTLA4, ATM, FBXW7, MSH6, MLH1, PTPN11, REST, NBN, BUB1B, SH2D1A, SETBP1, TP53, BRAF, CBL, SAMD9, EZH2, VHL, CDKN2A, DICER1, ELP1, DIS3L2, SDHC, USB1, CD70, CTR9, CD27, BLM, SUFU, ITK, SDHA, FAS, SDHB, HRAS, NF2, RIT1, SMARCB1, RB1, CDC73, CDH1, PALB2, FH, CEBPA, TRIM28, LIG4, WT1, PAX5, PIK3CA, ABCB11, RUNX1, CREBBP, SMARCE1, MSH2, GATA2, MEN1, ETV6, SMARCA4, AIP, PMS2, RECQL4, CDKN1C, RET, APC, TSC1, NF1, GPR161, STK11, BAP1, BRCA2, TSC2, TRIM37, SAMD9L, GPC3, FANCA, IKZF1

Column: 41467_2024_45975_MOESM4_ESM.xlsx-Supplementary_Data_4-gene
Genes (139): SETBP1, FAS, TRIP13, SERPINA1, MSH6, RECQL4, IKZF1, ERCC4, DIS3L2, ERCC5, DOCK8, POLD1, SAMD9, SMAD4, AXIN2, EZH2, ERCC2, PALB2, PTEN, LIG4, ALK, SMARCA4, FANCC, SDHD, CDC73, SDHB, STAT3, PHOX2B, RHBDF2, BRCA1, MLH1, RET, TP53, BMPR1A, SBDS, AIP, COL7A1, DKC1, MSH2, PTCH1, EXT2, PDGFRA, PIK3CA, MTAP, FAH, PRKAR1A, POLH, MEN1, NF1, REST, GATA2, CDKN2A, CBL, BRIP1, SLC25A13, NSD1, CDKN1B, MAX, SDHAF2, TERT, CEBPA, CTR9, RB1, FBXW7, CDH1, CD70, RUNX1, TGFBR1, GBA1, PRSS1, PAX5, CDKN1C, EGFR, HMBS, CDK4, ELP1, XPA, CHEK2, HAVCR2, BAP1, GJB2, BUB1B, XPC, FH, CTLA4, DICER1, RAD51C, HFE, GPC3, ITK, DDB2, SOS1, FANCA, SMARCB1, RAD51D, NBN, TSC1, VHL, CREBBP, ABCB11, ATM, WRN, BRCA2, FLCN, WT1, WAS, NF2, MUTYH, TRIM37, STK11, POLE, ELANE, PMS2, SDHC, APC, SDHA, TSC2, BRAF, PTPN11, TMEM127, TRIM28, FANCG, BLM, KIT, SH2D1A, RIT1, HRAS, EXT1, SUFU, UROD, MET, ETV6, SMARCE1, USB1, GPR161, SAMD9L, CD27, ERCC3, CYLD

Column: 41467_2024_45975_MOESM4_ESM.xlsx-Supplementary_Data_5-gene
Genes (420): NKX2-1, HOXD11, LRIG3, SPECC1, EGFR, DDIT3, HOOK3, FANCL, PRDM1, HERPUD1, DIP2B, PIK3R1, IDH1, MRTFA, TLX1, TGFBR1, NSD2, TAL1, GATA2, ZBTB16, NCKIPSD, ARNT, MN1, BRD4, PLAG1, H4C9, HOXA11, GPHN, FANCI, CANT1, BRCA1, IDH2, CHEK2, ATRX, PAX8, CDKN1A, ALK, DDX10, WWTR1, MALT1, HLF, ARID5B, TPM3, TFE3, KRAS, SMARCA4, PBRM1, NTRK3, DDX5, ERBB2, SOX2, PCM1, FBXO11, CTNNB1, FANCM, LIFR, SHROOM2, BLM, NFKB2, TLX3, EZH2, POU2AF1, AKT2, MSI2, CREB1, ITK, MLH1, BCL2, SYK, ERCC5, ZRSR2, PIK3CA, EIF3H, FHIT, ASXL1, CARD11, PINK1, CEP43, NCOA4, GAS7, BMP4, PDGFRB, MAFB, AKAP9, SFPQ, RABEP1, ACSL3, LMO1, TAL2, SET, ASPSCR1, DUSP10, ERCC4, SDHB, EBF1, SLC34A2, AFDN, TSHR, FH, TRIP11, RAD51C, LAMA5, HSP90AB1, CD274, PRCC, PTCH1, FGFR2, MITF, HIP1, NSD1, SMAD4, ARID2, ARHGEF12, GNA11, CARS1, KNL1, ALDH2, ARID1A, PDGFB, TTL, TP53, AFF3, NHP2, PHOX2B, BMPR1A, MYC, FGFR3, MET, NIN, REL, AFF1, FOXL2, MAP2K2, BCL11A, RAF1, BAP1, POLD1, PER1, CREBBP, RANBP17, WT1, KDSR, NCOA1, JAK3, MYD88, PML, AFF4, CHCHD7, SH3GL1, ATM, PAX5, TFRC, KIT, NFIB, MED12, TGFBR2, ETV5, PRKAR1A, GATA3, MLLT1, TMPRSS2, ERCC3, CRTC1, CDC25A, CDH1, CHN1, GNAS, TRIM24, HRAS, LHFPL6, CDK4, MAML2, ERCC2, PMS1, RPS24, JUN, TCF3, PRDM16, RUNX1, LMO2, EP300, RNF213, AXIN2, PAX7, ABL1, ELANE, STK11, KDM5C, NUMA1, FANCA, IL21R, CBL, CAMTA1, SMO, ARHGAP26, RB1, NTRK1, HMGA2, ETV4, FLT3, THRAP3, NBN, BCOR, SUFU, PICALM, TET1, ZNF521, SF3B1, BRAF, KLF6, ETV6, KDM5A, CEBPA, SEPTIN6, XPA, PSIP1, NOP10, SUZ12, FIP1L1, EML4, CDC73, CBLC, EXT2, SMAD7, CLTCL1, HSP90AA1, PRRX1, SDC4, NOTCH2, VHL, FCRL4, RARA, MLLT10, CCND2, SS18L1, USP6, MSH2, NUP98, MEN1, MRE11, PTEN, EXT1, TFPT, BIRC3, NDRG1, WIF1, MECOM, DDB2, BRIP1, CBFA2T3, JAZF1, RPL35A, FANCG, BCL11B, RAP1GDS1, G6PC3, CBLB, MDM4, PMS2, RBM15, BCL9, CD74, FANCE, JAK1, TSC1, ELN, DNM2, CYLD, XPC, MDM2, TNFRSF17, BRD3, TSC2, GOPC, SLC45A3, POLD3, MSN, CRTC3, FOXO3, KDM6A, PPP2R1A, RPN1, NUP214, SH2B3, CD79A, IL2, CNBP, SS18, TNFAIP3, BCR, EWSR1, HOXA9, ELK4, FEV, TCL1A, TAF15, EZR, VTI1A, CIITA, TPM4, KLK2, BUB1B, PTPN11, MUTYH, SDHAF2, SRGAP3, GATA1, IRF4, FUS, MYCN, KIAA1549, MUC1, ERC1, PDGFRA, ATIC, PALB2, IGF2R, ZNF331, RPL5, ELF4, RHPN2, RECQL4, CLTC, ELL, TOP1, FCGR2B, WRN, TFG, DAXX, FANCC, SDHA, ABL2, ZNF384, CDK12, NOTCH1, PATZ1, SNX29, RPS7, LCK, RPS19, FSTL3, CDH11, FUBP1, TERT, HOXA13, PCSK7, FLCN, TCEA1, PIM1, SEPTIN9, NCOA2, LCP1, COL1A1, EPCAM, KDR, WDCP, PRF1, KIF5B, TCF12, IL6ST, GAR1, BCL6, LPP, MSH6, CIC, JAK2, SETD2, FGFR1, BRCA2, FANCF, DICER1, NR4A3, IKZF1, OMD, ACSL6, RALGDS, PAX3, TPR, HAX1, TENT5C, GPC3, PDCD1LG2, LASP1, APC, TINF2, BARD1, KTN1, NRAS, SSX1, MLLT6, POLE, MPL, CREB3L1, GOLGA5, CREB3L2, NF1, EPS15, FOXO4, FNBP1, SCG5, TET2, HOXC11, CLP1, NF2, GMPS, CD79B, NACA, FLI1, FOXO1, DNMT3A, MYNN, FANCD2, RET, MLLT3, IL7R, ECT2L, TNFRSF14, ETV1, FANCB, SOS1

Column: 41467_2024_45975_MOESM4_ESM.xlsx-Supplementary_Data_6-gene
Genes (21): BUB1B, FANCL, WRAP53, DICER1, CHEK2, WT1, DIS3L2, MUTYH, KRAS, RAD50, TP53, FANCC, BRCA2, MSH2, ALDH4A1, CLCN5, BRCA1, PSAP, VHL, SBDS, SMARCA4

Column: 41467_2024_45975_MOESM4_ESM.xlsx-Supplementary_Data_7-gene
Genes (11): MITF, BAP1, SBDS, TP53, BARD1, SMARCA4, PDGFRB, GJB1, DICER1, HOXB13, JAG1

Column: 41467_2024_45975_MOESM4_ESM.xlsx-Supplementary_Data_8-gene
Genes (15): RYR1, BRCA1, RB1, TNNT2, VHL, DICER1, C1QA, GATA2, ATM, XIAP, UGT1A1, TP53, APC, RUNX1, PMS2

Column: 41467_2024_45975_MOESM4_ESM.xlsx-Supplementary_Data_9-gene
Genes (19): NF1, TP53, ALK, SDHB, TSC2, APC, LZTR1, CHEK2, MSH6, VHL, BRCA2, SMARCB1, PTCH1, MSH2, NF2, RB1, PMS2, SUFU, SDHA

Column: 41467_2024_45975_MOESM4_ESM.xlsx-Supplementary_Data_10-gene
Genes (24): SMARCE1, PALB2, ATR, LZTR1, WT1, CHEK2, FANCD2, MSH6, HAVCR2, NF1, HOXB13, ATM, SMARCA4, MUTYH, IKZF1, FANCA, BRCA2, SMARCB1, MSH2, PMS2, APC, RAD51C, SOS1, SDHB

Column: 41467_2024_45975_MOESM4_ESM.xlsx-Supplementary_Data_11-gene
Genes (196): SDHA, HNF1A, CTNNB1, SMAD4, ALK, NTHL1, SMO, STK11, VPS13C, RINT1, POLH, GPR101, CDKN2B, BUB1, ARID5B, RRAS, CTR9, CEP57, MUTYH, RPS10, RNF43, LIG4, RTEL1, XRCC3, TSC2, CABLES1, RPS11, RPL19, ERCC5, PTPN12, ABCB11, COL3A1, FANCA, MAD2L2, CHEK2, A2ML1, REST, GAB2, MSH2, KIT, RPL5, CDH1, MSH6, PRF1, GLI3, NBN, NHP2, SETBP1, TP53, SLX4, WRN, EXO1, ERCC3, CDH23, COL7A1, SMARCA2, TERT, BRCA1, AIP, RECQL4, GATA3, MITF, HFE, SH2D2A, PDCD4, TSC1, POT1, TGFBR1, PDGFRA, RBBP6, NYNRIN, MRE11, RPL27, HMBS, NFATC4, CASP9, IKZF1, XRCC2, FAH, PHOX2B, PTPN11, RAD51C, POLE, PPM1D, RPS15, AXIN2, RPS27, INHBA, DNAJC21, RPL31, BRF1, CDKN1A, RHBDF2, ERCC4, ERCC2, MLH3, EXT2, ANKRD26, NSD1, GATA1, MLH1, RB1, TRIM37, TNFRSF13B, NF2, EDC4, MAP2K2, EGFR, ATG2B, RPS27A, FANCG, MTAP, TP53AIP1, CBL, RAD50, CDC73, RUNX1, ITK, RAF1, GNAS, SH2B3, RAD51B, POLD1, PAX5, PARN, NDRG4, GJB2, SMARCE1, BLM, ERCC6L2, SUFU, EP300, DHX34, PTCH2, SMARCA4, NF1, MDH2, RFWD3, MBD4, ERBB2, SBDS, GATA2, FANCF, RPS19, ATM, SAMD9L, PTCH1, BRCA2, RAD51D, KDM3B, FAN1, APC, RET, DKC1, KIF1B, GSKIP, DICER1, HAX1, FANCE, MSH3, FANCI, DIS3L2, DHCR7, SHOC2, SDHC, PMS1, PDGFRB, POU6F2, ERCC6, ATR, ADA, GPR161, FLCN, EFL1, PALB2, DOCK8, SEC23B, HRAS, SOS2, ERCC8, ATP7B, CTC1, FH, MC1R, DNMT3A, CREBBP, TFAP2A, FANCL, ASXL1, LZTR1, HABP2, MECOM, BARD1, ETV6, FOCAD, DDX41

Column: 41467_2024_45975_MOESM4_ESM.xlsx-Supplementary_Data_12-gene
Genes (42): PHOX2B, SDHA, MLH1, CHEK2, TP53, RET, ALK, MITF, FANCA, ERCC3, MSH2, CDKN2A, BRCA1, VHL, NF1, PALB2, TMEM127, RAD51D, SDHC, ATM, SDHD, SDHB, RB1, RECQL, RECQL4, CDH1, NTHL1, BRCA2, MSH3, NBN, BLM, SMARCA4, DICER1, PTEN, SMARCB1, NF2, APC, FANCC, MUTYH, PMS2, SUFU, MSH6

Column: 41467_2024_45975_MOESM4_ESM.xlsx-Supplementary_Data_13-gene
Genes (29): SMARCA4, SLX4, WT1, PMS2, CBL, ERCC4, MSH2, FANCM, RB1, SDHA, PTCH1, LIG4, PALB2, APC, FANCG, ATM, ERCC2, PTPN11, RECQL4, MUTYH, BRIP1, FLCN, NF1, BAP1, CHEK2, TP53, RTEL1, BRCA2, WRN

Column: 41467_2024_45975_MOESM4_ESM.xlsx-Supplementary_Data_14-gene
Genes (10): PMS2, RB1, BRCA2, SDHA, BRCA1, PTCH1, PALB2, NF1, TP53, APC

Column: 41467_2024_45975_MOESM4_ESM.xlsx-Supplementary_Data_15-gene
Genes (126): ARID1A, FBXW7, BRIP1, RASA1, FANCF, FOXP1, TSC1, BCL10, SMO, PMS1, IGF2R, NHP2, RB1, PRDM1, SYK, ERCC5, ARID2, WRN, LRIG3, VHL, SOCS1, GATA2, PALB2, CASP8, CHEK2, ERCC2, ARHGEF12, BAP1, TCF7L2, SDHC, BMPR1A, NR4A3, FANCC, MAP2K2, NF2, CDKN2A, TERT, CYLD, FANCL, NOP10, CAMTA1, FOXO4, NOTCH1, FOXO1, CBFA2T3, CDKN1C, WT1, RET, SMARCA4, CDH1, ATM, IDH1, MSH2, MSH6, DICER1, FOXO3, XPC, CDKN1A, PMS2, SUFU, BCR, FANCI, ASXL1, NBN, BRCA2, SDHB, TNFAIP3, FLCN, FANCD2, WIF1, FHIT, CBL, TFE3, TRIM24, EXT2, NF1, ERCC4, CREBBP, GPC3, RUNX1, MLH1, BRCA1, STK11, ETV6, BARD1, SDHA, SDHD, FANCA, BLM, SPRED1, RECQL4, TSC2, DDB2, TP53, PTEN, NCOA4, TGFBR2, AXIN2, SOS1, MN1, MAP2K1, TET2, RAD51C, APC, FANCE, SH2B3, BUB1B, FANCG, SMAD4, MUTYH, SHOC2, EXT1, PBRM1, PAX5, PTPN11, PTCH1, HOXB13, FANCM, NDRG1, MUC1, TMEM127, CDH11, EPCAM, ALK, ERCC3, PML

Column: 41467_2024_45975_MOESM4_ESM.xlsx-Supplementary_Data_16-genes
Genes (560): TCF7L2, AKT1, MLH1, SPECC1, EPCAM, RBM15, FGFR1, TRIM27, MDM2, PBX1, CASP8, ELN, SMAD4, XPC, BUB1B, NOTCH2, PMS2, KLK2, CDK4, MYCL, NTRK1, BRD4, POU2AF3, TFPT, SMC1A, KDM6A, MRE11, SF3B1, TAF15, ARHGEF12, HRAS, TGFBR1, POLE, TRG, JUN, MLF1, MED12, LCP1, SDHAF2, MECOM, ERCC3, MITF, TLX1, ABCD1, AKT2, RARA, GOLGA5, CCDC6, HOXD13, TGFBR2, NFIB, VHL, GAS7, CNBP, TET1, ACSL6, NPM1, CDC73, PALLD, CREB3L2, HERPUD1, BRAF, PRDM16, RPL35A, IGF2R, KMT2D, ZRSR2, BMPR1A, FEV, ELK4, FOXL2, KAT6B, SS18, SSX2, USP6, EIF3H, FANCD2, TPM4, TRD, MET, ERG, HNRNPA2B1, RPL22, BCL6, THRAP3, PDGFRA, STXBP2, RPS7, DUSP10, CDKN1A, BRIP1, FOXP1, H3-3A, TMEM127, GPHN, SET, EBF1, HOXC11, LMO1, HLF, EXT1, FANCE, FIP1L1, DDB2, BCL2, PSIP1, SDHB, IRF4, NCOA1, CBLB, YWHAE, TFRC, ATIC, LCK, TRIM33, CCND3, BCL7A, EXT2, NUTM1, SRSF2, CIC, RAD51C, CHEK2, ERCC4, NF1, KIT, STX11, MLLT6, TENT5C, OMD, PBRM1, BRCA1, CRTC3, BAP1, CBLC, RBM8A, HSP90AA1, CREBBP, TNFRSF14, DAXX, TCEA1, SH2D1A, PRDM1, MSH2, TAL1, FHIT, TERT, KDM5A, IL6ST, LIFR, MYB, DNM2, MYCN, PLAG1, IGL, AFF3, CHN1, RAB27A, MNX1, VTI1A, PTCH1, FANCC, GATA2, POU5F1, DDX10, CLP1, SOX2, PPARG, MLLT3, NFKB2, CDKN2A, EZH2, BRD3, ECT2L, TCF7L1, TRIP11, SEPTIN6, MSH6, HOXA13, RET, SDC4, AXIN2, FLNA, PML, ARNT, ALDH2, TSC2, BIRC3, TYK2, SMO, HAX1, RAD51D, FRG1, GPC3, RAP1GDS1, LAMA5, SMARCA4, TCF12, ERCC5, ETV6, NUP214, ARID1A, CEBPA, LPP, ACKR3, HOXC13, PRF1, PAX3, SLC45A3, G6PC3, ERCC1, PIK3CA, PMS1, CANT1, FCGR2B, CDX2, HMGA2, IGH, COL1A1, ERCC2, RNF213, IL21R, DDX5, HMGA1, LRIG3, FANCB, FRG2, MAP2K1, HOOK3, CHIC2, NRAS, GATA3, APC, CDK12, FH, PTEN, NTRK3, ETV4, CASP10, SH3GL1, NFE2L2, EGFR, COX6C, MAP2K4, SNX29, FGFR2, SDHD, TET2, EWSR1, NCKIPSD, PMEL, GNA11, CBL, AFF1, CRTC1, RPN1, TSHR, SHOC2, BCL10, ITK, WAS, U2AF1, CD74, FLI1, XPA, TPR, ARID2, MUTYH, NUTM2B, FLT3, NACA, ELANE, SUZ12, KNL1, CEP43, ABL1, CLTCL1, GNAQ, NUMA1, BCL11B, AFF4, ARHGAP26, WWTR1, PHOX2B, ROS1, ZNF384, RANBP17, EIF4A2, AMER1, TSC1, BCR, BARD1, GNAS, RPL11, JAK3, KDR, PPP2R1A, DDIT3, FGFR3, CD79A, TLX3, DNMT3A, PDE4DIP, ZNF331, BCL9, FANCA, CARD11, FUBP1, NCOA4, PER1, SRGAP3, WT1, KAT6A, GATA1, EZR, TCF3, SEPTIN5, TP53, RHPN2, NCOA2, HOXD11, ASPSCR1, TPM3, POLD3, SEPTIN9, NF2, ALK, FAP, KMT2A, IL7R, CCNE1, FANCG, LMO2, BMP4, ATRX, PINK1, HSP90AB1, FANCM, RALGDS, ETV1, RAG2, MSN, DEK, TNFAIP3, UNC13D, MYNN, ELF4, KDSR, ASXL1, MEN1, PRCC, HEY1, RPL5, CNTRL, RABEP1, AKAP9, ZBTB16, SHROOM2, P2RY8, CDC25A, RHBDF2, TRA, NUTM2A, CREB3L1, NSD2, CD274, CCNB1IP1, PRRX1, CCND2, MFN2, REL, POT1, SETD2, EPS15, JAZF1, MLLT10, KDM5C, TAL2, TFE3, SDHA, RECQL4, FANCL, KIF5B, FANCF, STK11, OLIG2, CYLD, FNBP1, NHP2, LYL1, BCOR, MAP2K2, PCM1, ABL2, ERBB2, CHCHD7, PALB2, MLLT1, IDH1, SPRED1, SFPQ, PIK3R1, RPS19, NBN, TMPRSS2, TRB, FUS, ELL, MLLT11, ZMYM2, SCG5, POLD1, GAR1, MSI2, CDH11, MYC, POU2AF1, SMARCB1, FOXO3, EML4, WIF1, MRTFA, LHFPL6, CRLF2, WRN, NONO, PHF6, CTNNB1, JAK1, PATZ1, GMPS, GOPC, CBFB, HOXB13, NIN, PDGFB, KIAA1549, PPM1D, CARS1, KRAS, SUFU, FLCN, TNFRSF17, SYK, TRIM24, FSTL3, OTX2, PAX7, ABRAXAS1, TOP1, TCL1A, MDM4, MALT1, PRKAR1A, RUNX1, SCN9A, CAMTA1, XPO1, PDGFRB, SMAD7, KLF6, NOTCH1, FOXO1, MTCP1, KTN1, HOXA11, SDHC, CDKN1C, SSX4, RHOH, MAX, HIP1, RAF1, NR4A3, SH2B3, IGK, WRAP53, WDCP, RTEL1, CCND1, CLTC, FCRL4, MUC1, RAD50, FBXW7, ABCA4, NDRG1, SOCS1, RAG1, RAD51B, MAF, LASP1, DIP2B, DKC1, NPAT, FBXO11, NKX2-1, CIITA, DICER1, AFDN, IDH2, PDCD1LG2, SSX1, BTK, JAK2, ACSL3, PAX5, TINF2, IKZF1, SBDS, CDKN2C, SRSF3, MAFB, XRCC2, DDX6, RPS24, TTL, MYD88, BCL3, MN1, NUP98, CDK6, RPS17, HOXA9, PICALM, ZNF521, SLC34A2, SOS1, KMT2C, NOP10, EP300, TFG, PAX8, SS18L1, FOXO4, MPL, IL2, PCSK7, BLM, ARID5B, MAML2, BRCA2, GREM1, PIM1, CD79B, CREB1, BCL11A, H4C9, ABI1, DIS3L2, BTG1, CDH1, PTPN11, ETV5, ATM, NSD1, RMI2, CBFA2T3, FANCI, RB1

Column: 41467_2024_45975_MOESM4_ESM.xlsx-Supplementary_Data_17-genes
Genes (111): CEP57, VHL, XPC, SDHAF2, CEBPA, HNF1A, EXT2, SDHB, RPS7, CDKN1B, BRCA1, NHP2, SMARCA4, RPS26, WT1, MEN1, SLX4, PDGFRA, FANCA, CDH1, SMAD4, STK11, FH, RPS24, SDHD, MUTYH, DDB2, PHOX2B, TINF2, BMPR1A, BRCA2, RPS19, CYLD, PTEN, ERCC5, FANCM, FANCC, PALB2, MSH2, GATA2, EGFR, ERCC3, RPS17, FANCF, ALK, EZH2, NBN, FANCL, DKC1, APC, PTCH1, TSC1, TSC2, NF2, RPL26, SUFU, RECQL4, SBDS, SMARCB1, FANCI, WRN, TERT, PRKAR1A, RHBDF2, RAD51D, RPL11, RET, HRAS, CDKN2A, XPA, BLM, NF1, TMEM127, RPL5, CDKN1C, MSH6, FANCD2, FLCN, RPL35A, SMARCE1, KIT, RB1, NOP10, EXT1, SDHC, MET, FANCE, ATM, ERCC2, RPS10, TP53, PMS2, MAX, CHEK2, EPCAM, DICER1, RUNX1, CDK4, LZTR1, WAS, BRIP1, FANCG, FANCB, PTCH2, BUB1B, ERCC4, RAD51C, MLH1, GPC3, BAP1, DIS3L2

Column: 41467_2024_45975_MOESM4_ESM.xlsx-Supplementary_Data_20-genes
Genes (152): TFAP2A, KRAS, SH2D1A, SDHC, PRKAR1A, APC, ERCC3, TSC1, TERT, TGFBR1, SERPINA1, BRIP1, PHOX2B, SDHD, DICER1, RAF1, GNAS, TSC2, SUFU, CEBPA, PTCH1, SMARCE1, NBN, MITF, POLH, SDHAF2, MUTYH, BRCA1, NRAS, POLE, MEN1, FLCN, XPA, KIT, ATM, DHCR7, ERCC4, CDKN2A, PTEN, UROD, SETBP1, CYLD, MSH2, SH2B3, FANCL, NOP10, NTRK1, AXIN2, CREBBP, WAS, SMARCA4, ITK, STK11, FGFR3, FANCI, GJB2, FANCM, GBA1, CDK4, SHOC2, GATA2, VHL, FANCF, DDB2, XPC, FGFR2, RAD51, RAD51C, FANCC, ELANE, RUNX1, BUB1B, STAT3, ERCC5, BRCA2, BRAF, BMPR1A, MAP2K2, SLC25A13, SOS1, CHEK2, EPCAM, RHBDF2, SDHA, RET, COL7A1, ERCC2, FANCA, NHP2, CBL, RB1, PTPN11, MSH6, NF2, SMARCB1, PMS2, GLI3, FANCE, FANCG, EXT2, TMEM127, PDGFRA, WT1, ABCB11, CDH1, WRN, NSD1, BAP1, RECQL4, HRAS, MAX, CDKN1C, PALB2, DIS3L2, SRY, DOCK8, HFE, EGFR, ALK, SMARCA2, FAH, EXT1, ERCC1, BLM, MTAP, XRCC3, POLD1, MRC1, EP300, MET, GPC3, L2HGDH, SMAD4, FANCD2, HMBS, SDHB, SLX4, MRE11, CDKN1B, MLH1, TP53, DKC1, SBDS, NF1, PRSS1, PAX5, RAD51D, FMR1, MAP2K1, FH, CDC73, LZTR1

Column: 41467_2024_45975_MOESM4_ESM.xlsx-Supplementary_Data_21-genes
Genes (161): RAD51B, PRF1, PTPN13, LMO1, NOP10, SMARCE1, STAT3, SDHAF2, DPYD, NRAS, RAD51C, BRIP1, APOBEC3B, EPCAM, WRN, DAPK1, GREM1, RRM1, FANCA, TYMS, TGFBR2, CDC73, RIT1, MAP2K1, FGD4, MBD4, NHP2, MUTYH, TSC2, GPC3, BDH1, TSC1, APC, EGFR, CDK4, LRMDA, NF2, MTHFR, MGMT, ERCC3, HRAS, MAX, CHEK2, MCPH1, MLH1, FH, VHL, SH2B3, IDH2, CDH1, BRCA1, SBDS, PAX5, PTCH1, MEN1, DICER1, FAT1, LZTR1, KRAS, SMARCB1, CDKN1B, ATR, WT1, FANCE, FLCN, HOXB13, FANCD2, CEBPA, HNF1A, TP63, RUNX1, EXT1, SDHA, RAF1, SDHC, FANCL, FANCI, BRAF, UGT1A1, BMPR1A, SMARCA4, BCL2L11, SDHD, SUFU, PTPN11, PRKAR1A, PMS2, ERCC2, FANCG, RECQL4, MSH6, ABCC2, SHOC2, NLRP2, PDE4B, SLCO1B1, PDGFRA, TDG, CDKN2A, IDH1, FANCF, TSHR, STK11, BUB1B, SPOP, TMEM127, SMAD4, CHEK1, ERCC1, SPRED1, TP53, XPC, IL17F, WAS, POLE, VEGFA, MSH2, RAD51D, SOS1, ERCC5, CBL, FANCM, BAP1, MAP2K2, ERCC4, ALK, XRCC1, CYP2D6, DDB2, GATA2, SDHB, RB1, BRCA2, AXIN2, ENG, ATM, XPA, FANCC, MPL, NF1, ABCG2, PTEN, MET, EXT2, TCL1A, PALB2, BLM, NBN, KIT, AKT1, CDK12, FANCB, PMS1, CYLD, TERT, ACVRL1, PHOX2B, SETBP1, RET, CDKN1C, HSD3B1

Column: 41467_2024_45975_MOESM4_ESM.xlsx-Supplementary_Data_22-genes
Genes (308): FANCC, USB1, SAMD9, UBE2T, FAN1, ATR, ANKRD26, RAD51, MSH2, FANCB, ASXL1, DOCK8, CTR9, BRF1, MAX, PAX5, RPS7, CDKN2B, TP53, CDKN1B, ERCC1, KDM1A, RPL35A, STN1, EXO1, PARN, RASA2, POLD1, PTCH1, RPS24, ERCC5, RHBDF2, RECQL, AXIN2, BLM, RECQL4, ALK, PDCD4, SH2D1A, ERCC6, IPMK, TINF2, CTC1, WRAP53, SDHAF2, FH, BARD1, ABRAXAS1, RNF43, SLC25A11, KIF1B, TRIM28, ACTRT1, SUFU, SETBP1, GREM1, CTNNA1, DNAJC21, ERBB2, MDH2, RBBP6, MBD4, NF1, FANCF, TSC1, DIS3L2, RPS17, VHL, SFTPA1, CDKN2A, NTRK1, RPS20, INHBA, FGFR2, ERCC8, FAH, COL7A1, NYNRIN, BAP1, GPR101, GPR161, L2HGDH, KIT, MRE11, MAD2L2, A2ML1, RPS11, SHOC2, ITK, HNF1A, REST, KLLN, SAMD9L, EFL1, GNAQ, HRAS, POLH, RPL15, FANCD2, SRY, RET, GLI3, RPL19, RPL11, WRN, TMEM127, NHP2, ERCC6L2, XPA, XRCC3, DNMT3A, SMO, FANCA, ARMC5, RPS10, DDB2, TERF2IP, PTPN11, FANCE, EXT1, PPM1D, GJB2, PIK3CA, GNA11, EP300, PDGFRA, MSH6, RPL26, POU6F2, CHEK2, SH2B3, HMBS, GNAS, GBA1, EZH2, ATM, DICER1, MC1R, TP53AIP1, PMS1, CDH1, BMPR1A, CDKN1A, SBDS, RB1, POT1, FBXW7, PRF1, RUNX1, FLCN, SPRED1, EGFR, LIG4, WT1, RPS15, HABP2, VPS13C, BRIP1, NAF1, CBL, RPS29, SOS1, RAD51D, XRCC2, INHA, PIP4K2A, RPL3, NSD1, GPC3, CEBPA, PRKAR1A, AIP, PALB2, TNFRSF13B, FANCI, ADA, SRP72, DDX41, NRAS, NFIX, FMR1, SPINK1, DKC1, SMARCE1, RPL5, TGFBR1, GAB2, AKT1, BUB1B, PTCH2, RPS28, FAS, CDC73, UROD, EDC4, TSR2, ERCC2, RPS27A, WAS, MAP2K2, SLX4, ABCB11, MUTYH, NOP10, CDH23, RTEL1, BRCA2, MAP2K1, MLH3, CDK4, ARID5B, RPLP0, EXT2, PTPN12, CYLD, MSH3, RPS19, FANCM, SMARCB1, BUB3, PMS2, RPL23, STK11, RAD51B, GATA2, RAF1, APC, SDHD, RINT1, BRAF, FANCL, MET, FOCAD, ERCC4, EPCAM, RFWD3, CEP57, RAD51C, FGFR3, MTAP, NPM1, GFI1, CTNNB1, SMAD4, GSKIP, MECOM, BRCA1, NBN, TFAP2A, RPL27, RPS26, KRAS, HOXB13, ELANE, TRIP13, XPC, SMARCA2, CDKN1C, MEN1, ETV6, TERT, HAX1, GATA1, KDM3B, PTEN, G6PC3, POLE, RRAS, NFATC4, NDRG4, PRSS1, SOS2, SDHC, TRIM37, IKZF1, CASP9, NTHL1, RIT1, CIP2A, SMARCA4, SEC23B, HFE, CREBBP, LZTR1, STAT3, ERCC3, RPL34, ATG2B, RPL31, SDHA, DHX34, RPL10, PHOX2B, RPS27, MLH1, MITF, RPL10A, SDHB, FANCG, DHCR7, GATA3, CABLES1, ACD, RPL36, PDGFRB, NF2, TSC2, RAD50

Column: 41467_2024_45975_MOESM4_ESM.xlsx-Supplementary_Data_23-genes
Genes (90): PALB2, ALK, NF1, MET, PTCH1, KIT, CDC73, PHOX2B, GATA2, SMAD3, PMS2, TGFBR2, CDH1, MAX, RECQL4, SDHB, RTEL1, SDHAF2, FLCN, EGFR, VHL, FANCC, RAD51C, FH, SDHD, POLE, SMAD4, MSH3, RET, NTHL1, RAD51B, ETV6, HRAS, CEBPA, CDK4, FANCA, APC, MSH6, WT1, RAD51, TP53, BRIP1, MUTYH, ABRAXAS1, MRE11, HOXB13, BARD1, TSC1, MLH1, SUFU, CHEK2, SMARCB1, STK11, BAP1, YAP1, DICER1, TSC2, ATM, BRCA1, NF2, RUNX1, PTEN, BRCA2, NBN, MEN1, MSH2, MITF, ERBB2, KRAS, SDHA, RAD51D, CDKN2A, BLM, JAK2, GREM1, TGFBR1, NRAS, PAX5, SDHC, TERT, POLD1, ERCC3, TMEM127, EPCAM, BMPR1A, SMARCA4, PDGFRA, RB1, RECQL, RAD50

Column: 41467_2024_45975_MOESM4_ESM.xlsx-Supplementary_Data_24-genes
Genes (154): PALB2, NSD1, POT1, PRKAR1A, WT1, CDKN1C, RPS17, SDHB, CDKN1B, PTEN, RPL35A, PTCH2, TSC1, BUB1B, SH2B3, RB1, CDKN2A, HABP2, RET, ERCC8, ANKRD26, AKT1, MRE11, APC, RPS7, RAD51D, NRAS, GATA2, HRAS, CEBPA, NOP10, RPS19, XRCC2, MAP2K1, RTEL1, PMS2, POLH, WAS, DDB2, DKC1, CHEK2, FANCA, FANCG, EPCAM, CYLD, RAD51C, POLE, FLCN, DIS3L2, SMAD4, RECQL4, PTCH1, MUTYH, LZTR1, SUFU, SMARCA4, PHOX2B, BRCA1, EZH2, ALK, SLX4, BRIP1, PDGFRA, EGFR, CDK4, FANCC, BMPR1A, FANCB, SOS1, PIK3CA, CTC1, KIT, SHOC2, SH2D1A, SDHC, RPS26, SDHD, MEN1, AIP, ERCC6, DICER1, GPC3, EP300, BLM, RPS24, TSC2, FANCM, ERCC2, CTR9, CDC73, NHP2, VHL, SMO, MC1R, FANCF, AXIN2, MAP2K2, MSH2, CBL, TMEM127, RAD50, RUNX1, RAD51, XPC, NBN, FANCL, SDHAF2, CREBBP, FANCE, RAF1, KRAS, SMARCB1, XPA, ERCC1, BRAF, SRP72, TINF2, FH, ATM, TP53, MAX, SBDS, MLH1, BAP1, ERCC3, ERCC4, FANCD2, RPL11, PDGFRB, WRN, ETV6, RPS10, PAX5, POLD1, FANCI, TERT, LIG4, ERCC5, STK11, RIT1, SMARCE1, MSH6, MET, PTPN11, BARD1, SDHA, NF1, CDH1, BRCA2, REST, WRAP53, GREM1, RPL5, NF2

Column: 41467_2024_45975_MOESM4_ESM.xlsx-Supplementary_Data_25-genes
Genes (22): SDHA, ALK, RET, CDH1, APC, SDHB, NRAS, MSH6, NF2, ATM, BRCA2, KRAS, VHL, MSH2, PALB2, RUNX1, PMS2, BRCA1, PTCH1, RB1, TP53, NF1

Column: 41467_2024_45975_MOESM4_ESM.xlsx-Supplementary_Data_26-genes
Genes (292): RECQL4, KIT, TNFAIP3, RAF1, LZTR1, CDK4, ASXL1, TRIM37, RPS7, NTHL1, SFTPA2, GJB2, EPCAM, WT1, FLCN, FANCE, REST, FANCA, KLF6, CREBBP, HMBS, L2HGDH, CTNNA1, ERCC4, ERCC3, PTPRJ, SOCS1, CEBPE, SFTPA1, EPAS1, GREM1, EZH2, RB1, NR4A3, ZBTB16, CHEK2, SDHD, ROS1, DICER1, SH2D1A, PTEN, CDKN1A, POLD1, VHL, ERCC1, TRIM24, DIS3, PTPN11, DGCR8, HRAS, CAMTA1, PRDM1, TCF7L2, SUFU, SQSTM1, SBDS, KLLN, RUNX1, ETV6, DROSHA, IGF2R, CPAP, CDKN2C, SDHAF2, BRIP1, FGFR1, TSHR, FOXP1, MITF, TNFRSF11A, PRSS1, ARHGEF12, KRAS, ELANE, CTNNB1, TMEM127, HABP2, ATM, WIF1, FH, PTCH1, SAMD9, SHOC2, PDGFRB, PRKN, HNF1A, MSH6, CTR9, RAD51D, RAD51C, BMPR1A, GATA3, CBFA2T3, GPC4, COL7A1, ERCC2, CEBPA, SPRED1, MET, MAP2K1, LMO1, CDKN2A, ARID2, RINT1, IKZF1, FANCL, AXIN2, SIX1, JAK2, PAX5, NSD1, NF1, XRCC3, SLX4, SMARCA4, PRDM9, ATR, TERT, FHIT, APC, HOXB13, SMAD4, WAS, FMR1, PBRM1, PML, FANCD2, DIS3L, DDX11, RASA1, TRIM28, MAP2K2, CASP8, JMJD1C, PRKAR1A, DIS3L2, POT1, GBA1, BAP1, MAP2K4, TP53, BUB1, BRAF, RPL35A, EXT2, BARD1, JAK1, FAN1, UROD, NRAS, SMAD9, SH2B3, ALK, NTRK3, SLC25A13, DOCK8, SEMA4A, ARID1A, KIF1B, NDRG1, TGFBR1, NHP2, TSC2, KDR, SDHB, TYK2, MYCN, XPC, CDH1, LCK, MUC1, SETBP1, SPRTN, TGFBR2, PALB2, NFIX, RPS19, DHCR7, SOS1, BUB1B, BUB3, PMS2, NYNRIN, SERPINA1, VANGL1, SYK, OGG1, ERBB2, EP300, NCOA4, RIT1, FOXO3, GNAS, WRN, HFE, PDGFRA, POLE, CDKN1C, ABL2, MAFB, JAK3, TET2, SETMAR, ATRX, DKC1, NBN, BCR, FANCC, MSH2, LRIG3, TFE3, MEN1, RECQL, KDM3B, SMO, FGFR2, FOXO1, FLT3, RET, NF2, KCNQ1, IKZF3, SDHA, TFAP2A, DDB2, BCL10, IDH1, PMS1, SMARCE1, POLH, MRE11, CDC73, BTK, FAS, NTRK1, MAF, EXT1, STK11, FANCG, SMARCB1, ABL1, ERCC6, CDKN1B, EXO1, FANCF, FANCI, CYLD, XPA, ARMC5, RAD51, RPL5, ITK, GPC3, FBXW7, PRF1, PHOX2B, TSC1, FOXO4, MLH1, GDNF, ABCB11, GLI3, BRCA1, MUTYH, ERG, RHBDF2, BLM, ERCC5, CBL, MPL, SRY, MN1, ARID5B, EGFR, NOTCH1, MTAP, NOP10, BRCA2, IGF2, MDH2, AMER1, SDHC, FANCM, STAT3, CDH11, PHF6, MUC5B, MAX, SMARCA2, FAH, FGFR3, GATA2

Column: 41467_2024_45975_MOESM4_ESM.xlsx-Supplementary_Data_36-Reported_Genes
Genes (286): BAK1, SPIRE2, PLEKHM1, MIPEP, PTPN2, SLC41A1, OR7G2, ATM, ETAA1, BNC2, CHRNA3, MAGI3, GSTM1, ZBTB38, PRC1, RUNX1, CDKN1A, POLD3, PRLHR, CHST9, TAB2, CDKAL1, BIK, DUSP10, BCL2L11, IL15RA, SLC22A1, BMF, TYR, CCND1, FGFR2, RHPN2, OCA2, MTMR3, AGR3, HLA-DRA, ACAD10, CASP8, TGM3, CDYL2, TCF3, BPTF, BMP4, XAGE3, SYNPO2, MC1R, TP63, TMPRSS2, UBAC2, PARP8, TOX3, ZMIZ1, DAB2, ETFA, SHROOM2, PEX14, RGS22, DNAH11, SIX1, TSPAN32, TNS3, ZNF365, ITGA6, PRKAA1, TNFRSF13B, POT1, GATA3, CTNNB1, TET2, CCNE1, ZC3H11A, SPRY4, EXOC1, NAT2, CYP19A1, ESR1, POU5F1B, RAD51B, STAT4, WNT4, PRKCI, NOL10, AR, GSDMB, BRIP1, RFX6, PSCA, PTHLH, CCDC88C, MYC, MRTFA, GRAMD1B, C11orf21, FOXQ1, LMO1, HSD17B12, ETS1, GRIK1, MCM3AP, HNF1B, MLPH, POLR3B, PHLPP2, ADNP, LMO4, HOXB13, TFF1, EOMES, CEBPE, NKX2-1, MMP20, POU2AF3, PMAIP1, DAZL, TTC9, KLF14, IRF8, IL13, KLF12, TERT, RHOU, NXN, MYO6, EBF2, DDC, CBX7, HOXD1, UCK2, FOXE1, SMAD7, SLC14A1, LRRC45, PHLDB1, THADA, ETV6, MICA, IPCEF1, TBX5, SCN3B, CRIM1, TGFBR2, PLCE1, PIP4K2A, DLG2, ZNF652, CAMK2D, EHBP1, SERPINB6, SMG6, ANP32A, ACVR1B, HLA-DQB1, TCN2, MRPS18B, ZBTB16, LPP, CCHCR1, VTI1A, IRF4, DNAJC1, REL, CHMP4C, COX11, TCF7L2, HTR3B, MX2, CDH1, PIGU, BCL2, HLA-DRB5, HAP1, HAO1, KLF5, NKX3-1, LMTK2, HACE1, AHR, COX18, RSPO1, LEF1, OR8U8, ZFPM1, ANO7, PRPH, L1TD1, BTNL2, RPL6, PDE4D, KITLG, PREX1, CSNK1A1, NOS1, NEDD9, IRX4, TRIM31, NR5A2, ACOXL, FGF10, TP53, JAK2, BACH1, CCND2, CLPTM1L, CENPE, ERBB4, ARRDC3, TBX1, ADAM29, NRG1, SP140, CWC27, PPFIBP2, KRT5, RPLP1, RAB3C, ATF7IP, EIF3H, ANXA9, LAMA5, ST6GAL1, CXCR5, EBF1, LSP1, CDCA7, MICB, RANBP9, MYEOV, SEC16A, SUGCT, ESR2, MAD1L1, PDLIM5, CDKN2A, MBIP, HLA-B, LIN28B, FTO, SP4, GRM4, INTS10, GPX6, UNC5CL, HNF4G, BABAM1, MYNN, NABP1, LILRA3, GOLPH3L, HEATR3, BAG6, ULK4, KANSL1L, TIMM23, ELL2, SALL4, XBP1, RSRC1, SLC25A44, TAFA5, MAP3K1, TIPARP, NTN4, KLK3, ABO, BARD1, IKZF1, NRIP1, CHEK2, STING1, MLLT10, SLC22A3, ZBTB20, HECTD4, PITX1, SLC45A2, RTEL1, DMRT1, EXOC2, NHS, XXYLT1, MSMB, SLC4A7, SKAP1, ARHGEF40, PYGL, ARID5B

Column: 41467_2024_45975_MOESM6_ESM.xlsx-Figure_2a-Unnamed_0
Genes (84): ELMOD3, PCGF3, ACP4, GFOD1, BAZ2B, CPNE6, TBL1XR1, CSNK2A1, TDG, ADGRL3, SLC35F2, SUOX, TANC1, GINS3, ZNF121, WNT2, MEOX2, ZNFX1, DDX25, ATP9A, ST7, RBMX, SLC17A3, ASCC2, MORC2, AP2B1, ZNF354B, MIA3, OR10R2, MAP1B, CACNB4, LIG4, SGCE, PIGM, SLC25A24, PDSS1, DBX1, AP2A1, PLAAT1, CIMAP1C, SP4, DHRSX, AMPD1, EPHA4, ZNF680, RMDN3, ZNF17, GSK3B, MON2, F11R, DGKZ, PARP10, MACROH2A2, VARS2, LAMB3, BBS12, PRR5, CGNL1, APBA3, DDHD2, ATP11B, AQR, EXOC5, THRA, RNF26, LRRTM2, FLVCR1, NAA10, CHTOP, USP27X, TECTB, MAMDC2, ZNF213, TSPOAP1, SLC6A12, CA5B, LRRC14, HNRNPH1, IL5RA, C12orf56, KIF20A, SLC9C1, SAG, ADAMTSL3

Column: 41467_2024_45975_MOESM6_ESM.xlsx-Figure_2a-Unnamed_7; 41467_2024_45975_MOESM6_ESM.xlsx-Figure_2a-Unnamed_13
Genes (83): PDE7B, RXYLT1, KLK5, GALNT15, KPNA6, PDE9A, MANEAL, UBQLNL, CEP162, OR56A4, POC1B-GALNT4, GLB1, FECH, BBS4, DIPK1A, VPS4A, CNKSR1, ALDH3A1, ANKRD9, FMNL3, SCRN1, BRD7, ZSCAN4, MYO15B, ARHGAP15, RNLS, TEP1, MMS19, PRKCH, DSCAML1, GIPR, TRIM10, TRAPPC10, SLC37A4, NID2, LLGL1, RCAN2, EIF2B3, R3HDM2, FTO, ANKRD13A, SSH2, AQR, HOXB2, PAQR8, ZNF426, SCAF4, PLAAT1, GUCY1A2, EIF2S2, SYT16, SLC35E1, LRRC37A2, ZNF704, MFSD11, CRHR1, TSPAN14, TBL1Y, PRAMEF7, AGTPBP1, RAB37, CAMK2B, DACT3, NINL, FNBP4, ALDH1A2, HSF5, ADRB1, ZNF43, CYP2C9, SEC14L6, SCAP, GP5, PRDM5, KIAA1217, UIMC1, TFAM, SATL1, POFUT2, CLTC, WSCD2, NUP153, PRPF38A

Column: 41467_2024_45975_MOESM6_ESM.xlsx-Figure_3c-Unnamed_0; 41467_2024_45975_MOESM6_ESM.xlsx-Figure_5c-Unnamed_0; 41467_2024_45975_MOESM6_ESM.xlsx-Figure_5c-Unnamed_7; 41467_2024_45975_MOESM6_ESM.xlsx-Figure_5c-Unnamed_13; 41467_2024_45975_MOESM6_ESM.xlsx-Figure_5d-Unnamed_0; and 2 more
Genes (53): CREBBP, IKZF1, REST, SMARCE1, AIP, DICER1, WAS, TSC2, PTEN, SUFU, TSC1, SDHD, CTR9, BAP1, WT1, FBXW7, TP53, NF1, VHL, SH2D1A, GATA2, PAX5, CEBPA, SMARCB1, FH, TRIM28, CBL, NF2, EZH2, SDHB, CDKN1C, STK11, GPC3, CDKN2A, CDC73, SDHC, APC, SETBP1, MEN1, RB1, NSD1, PHOX2B, SDHA, GPR161, CDH1, SMARCA4, FAS, ELP1, RUNX1, ETV6, PTCH1, TRIP13, CTLA4

Column: 41467_2024_45975_MOESM6_ESM.xlsx-Figure_4a_b-gene
Genes (17): BAP1, RB1, APC, REST, SMARCA4, CTR9, TRIP13, GPR161, TRIM28, PAX5, DICER1, TP53, FBXW7, ELP1, SMARCB1, CDKN2A, SMARCE1

Column: 41467_2024_45975_MOESM6_ESM.xlsx-Figure_7a_b-plot_A_source_data_N_A_cf_kratz_et_al
Genes (10): ATM, PALB2, PMS2, MSH2, CHEK2, BRCA1, MSH6, MLH1, DIS3L2, BRCA2

Column: 41467_2024_45975_MOESM6_ESM.xlsx-Supp_Figure_3-Unnamed_5
Genes (11): BAP1, TRIP13, REST, FBXW7, GPR161, TRIM28, PAX5, ELP1, CTR9, SMARCE1, CDKN2A
